Gene lists read by software from the paper's tables and supplementary files (Rummagene). Names were converted to human gene symbols, whatever the organism studied; row order is not kept.

Genes (487): ABCC1, ABCC5, ABHD12, ACADSB, ACO1, ACOT1, ACSF2, ACSL1, ACSL3, ACSL4, ACVR1B, ADAM23, ADAMTS13, ADIPOQ, AEBP2, AGPAT3, AGPS, AHCY, AIFM2, AKR1C1, AKR1C2, AKR1C3, AKT1S1, ALB, ALDH3A2, ALOX12, ALOX12B, ALOX15, ALOX15B, ALOX5, ALOXE3, AMN, ANGPTL7, ANO6, AQP3, AQP5, AQP8, AR, ARF6, ARRDC3, ASAH2, ASNS, ATF2, ATF3, ATF4, ATG13, ATG16L1, ATG3, ATG4D, ATG5, ATG7, ATM, ATP5MC3, ATP6V1G2, AURKA, BACH1, BAP1, BCAT2, BECN1, BEX1, BID, BMAL1, BNIP3, BRD2, BRD3, BRD4, BRD7, BRDT, BRPF1, CA9, CAMKK2, CAPG, CARS1, CAV1, CBR1, CBS, CCDC6, CD44, CD82, CDC25A, CDCA3, CDH1, CDKN1A, CDKN2A, CDO1, CEBPG, CFL1, CGAS, CHAC1, CHMP1A, CHMP5, CHMP6, CHP1, CIRBP, CISD1, CISD2, CISD3, CLTRN, COPZ1, COX4I2, CP, CPEB1, CREB1, CREB3, CREB5, CS, CTSB, CXCL2, CYB5R1, CYBB, CYGB, CYP4F8, DAZAP1, DCAF7, DDIT3, DDIT4, DDR2, DECR1, DHODH, DLD, DNAJB6, DPEP1, DPP4, DRD4, DRD5, DUOX1, DUOX2, DUSP1, ECH1, EGFR, EGLN2, EGR1, EIF2AK4, EIF2S1, ELAVL1, ELOVL5, EMC2, ENO3, ENPP2, EPAS1, ETV4, EZH2, FABP4, FADS1, FADS2, FANCD2, FAR1, FBXW7, FGF21, FH, FLT3, FNDC5, FOXO4, FTH1, FTL, FTMT, FURIN, FXN, FZD7, G6PD, GABARAPL1, GABARAPL2, GABPB1, GALNT14, GCH1, GCLC, GDF15, GJA1, GLRX5, GLS2, GOT1, GPAT4, GPT2, GPX2, GPX4, GRIA3, GSK3B, GSTM1, GSTZ1, HAMP, HAVCR1, HBA1, HCAR1, HDDC3, HELLS, HERPUD1, HIC1, HIF1A, HILPDA, HMGB1, HMOX1, HNF4A, HRAS, HSD17B11, HSF1, HSPA5, HSPB1, IDH1, IDH2, IDO1, IFNA1, IFNA10, IFNA13, IFNA14, IFNA16, IFNA17, IFNA2, IFNA21, IFNA4, IFNA5, IFNA6, IFNA7, IFNA8, IFNG, IL1B, IL33, IL6, INTS2, IREB2, ISCU, JDP2, JUN, KDM3B, KDM4A, KDM5A, KDM5C, KDM6B, KEAP1, KIF20A, KLF2, KLHDC3, KLHL24, KMT2D, KRAS, LAMP2, LCE2C, LCN2, LGMN, LIFR, LIG3, LONP1, LPCAT3, LPIN1, LRRFIP1, LURAP1L, LYRM1, MAFG, MAP1LC3A, MAP3K11, MAP3K14, MAP3K5, MAPK1, MAPK14, MAPK3, MAPK8, MAPK9, MAPKAP1, MARCHF5, MDM2, MDM4, MEF2C, METTL14, MFN2, MGST1, MIB1, MIB2, MICU1, MIOX, MLLT1, MLST8, MMD, MMP13, MPC1, MS4A15, MT1G, MT3, MTCH1, MTDH, MTF1, MTOR, MUC1, MYB, MYCN, NCF2, NCOA3, NCOA4, NDRG1, NEDD4, NEDD4L, NF2, NFE2L2, NFS1, NGB, NNMT, NOS2, NOX1, NOX3, NOX4, NOX5, NQO1, NR1D1, NR1D2, NR4A1, NR5A2, NRAS, NT5DC2, NUPR1, OSBPL9, OTUB1, OXSR1, P4HB, PANX1, PANX2, PAQR3, PARK7, PARP1, PARP10, PARP11, PARP12, PARP14, PARP15, PARP16, PARP2, PARP3, PARP4, PARP6, PARP8, PARP9, PCK2, PDK4, PDSS2, PEBP1, PEDS1, PEX10, PEX12, PEX2, PEX3, PEX6, PGD, PGRMC1, PHF21A, PHKG2, PIEZO1, PIK3CA, PIR, PLA2G6, PLIN2, PLIN4, PML, POM121L12, POR, PPARA, PPARD, PPARG, PPP1R13L, PRDX1, PRDX6, PRKAA1, PRKAA2, PRKCA, PROK2, PROM2, PRR5, PSAT1, PTEN, PTGS2, PTPN18, PTPN6, QSOX1, RARRES2, RB1, RBMS1, RELA, RGS4, RICTOR, RIPK1, RPTOR, RRM2, SAT1, SCD, SCP2, SELENOI, SELENOS, SENP1, SESN2, SETD1B, SIAH2, SIRT1, SIRT2, SIRT3, SIRT6, SLC11A2, SLC16A1, SLC1A4, SLC1A5, SLC25A28, SLC2A1, SLC2A12, SLC2A14, SLC2A3, SLC2A6, SLC2A8, SLC38A1, SLC39A14, SLC39A7, SLC3A2, SLC40A1, SLC7A11, SLC7A5, SMAD7, SMG9, SMPD1, SNCA, SNX4, SNX5, SOCS1, SOX2, SP1, SQSTM1, SRC, SREBF1, SREBF2, SRSF9, SRXN1, STAT3, STEAP3, STING1, STK11, STMN1, SUV39H1, TAFAZZIN, TBK1, TERT, TF, TFAM, TFAP2A, TFAP2C, TFR2, TFRC, TGFB1, TGFBR1, TIMM9, TIMP1, TLR4, TMBIM4, TMSB4X, TMSB4Y, TNFAIP3, TOR2A, TP53, TP63, TRIB2, TRIB3, TRIM21, TRIM26, TRIM46, TSC1, TSC22D3, TTPA, TUBE1, TXN, TXNIP, TXNRD1, TYRO3, UBC, ULK1, ULK2, USP11, USP35, USP7, VCP, VDAC2, VDR, VEGFA, VLDLR, WIPI1, WIPI2, WWTR1, XBP1, YAP1, YTHDC2, YWHAE, YY1AP1, ZEB1, ZFP36, ZFP69B, ZNF419
Column: pone.0313582.s001.xlsx-Ferroptosis_related_genes-RPL8

Genes (220): APOL1, ARNT, ARSA, ARSB, ATF4, ATF6, ATG10, ATG101, ATG12, ATG13, ATG14, ATG16L1, ATG16L2, ATG2A, ATG2B, ATG3, ATG4A, ATG4B, ATG4C, ATG4D, ATG5, ATG7, ATG9A, ATG9B, ATIC, BAG1, BAG3, BAK1, BAX, BCL2, BCL2L1, BECN1, BID, BIRC5, BIRC6, BNIP1, BNIP3, BNIP3L, CALCOCO2, CAMKK2, CANX, CAPN1, CAPN10, CAPN2, CAPNS1, CASP1, CASP3, CASP4, CASP8, CCL2, CCR2, CD46, CDKN1A, CDKN1B, CDKN2A, CFLAR, CHMP2B, CHMP4B, CLN3, CTSB, CTSD, CTSL, CX3CL1, CXCR4, DAPK1, DAPK2, DDIT3, DIRAS3, DLC1, DNAJB1, DNAJB9, DRAM1, EDEM1, EEF2, EEF2K, EGFR, EIF2AK2, EIF2AK3, EIF2S1, EIF4EBP1, EIF4G1, ERBB2, ERN1, ERO1A, FADD, FAS, FKBP1A, FKBP1B, FOS, FOXO1, FOXO3, GAA, GABARAP, GABARAPL1, GABARAPL2, GAPDH, GNAI3, GOPC, GRID1, GRID2, HDAC1, HDAC6, HGS, HIF1A, HSP90AB1, HSPA5, HSPA8, HSPB8, IFNG, IKBKB, IKBKE, IL24, IRGM, ITGA3, ITGA6, ITGB1, ITGB4, ITPR1, KIF5B, KLHL24, LAMP1, LAMP2, MAP1LC3A, MAP1LC3B, MAP1LC3C, MAP2K7, MAPK1, MAPK3, MAPK8, MAPK8IP1, MAPK9, MBTPS2, MLST8, MTMR14, MTOR, MYC, NAF1, NAMPT, NBR1, NCKAP1, NFE2L2, NFKB1, NKX2-3, NLRC4, NPC1, NRG1, NRG2, NRG3, P4HB, PARP1, PEA15, PELP1, PEX14, PEX3, PIK3C3, PIK3R4, PINK1, PPP1R15A, PRKAB1, PRKAR1A, PRKCD, PRKCQ, PRKN, PTEN, PTK6, RAB11A, RAB1A, RAB24, RAB33B, RAB5A, RAB7A, RAC1, RACK1, RAF1, RB1, RB1CC1, RELA, RGS19, RHEB, RPS6KB1, RPTOR, RUBCN, SAR1A, SERPINA1, SESN2, SH3GLB1, SIRT1, SIRT2, SPHK1, SPNS1, SQSTM1, ST13, STK11, SUPT20H, TBK1, TM9SF1, TMEM74, TNFSF10, TP53, TP53INP2, TP63, TP73, TSC1, TSC2, TUSC1, ULK1, ULK2, ULK3, USP10, UVRAG, VAMP3, VAMP7, VEGFA, VMP1, WDFY3, WDR45, WDR45B, WIPI1, WIPI2, ZFYVE1
Column: pone.0313582.s001.xlsx-autophagy_related_genes-AMBRA1

Paper: PMC11737788
